Source: Rummagene, which extracts columns of genes from supplementary tables. Genes are given as human symbols even where the study used another organism, and not in the table's order.

Genes (159): SAMD14, POMGNT1, PPP1CA, HINFP, ZNF135, BMP7, LNX2, RND1, SPATS2, MYB, SPPL3, STAC2, PRRC2C, HPDL, NLRP12, WNT16, CEACAM8, FAM133B, USE1, ZCCHC4, CDAN1, KLRF1, NSRP1, FHAD1, SHFL, CD82, RPS6KA2, TSPAN4, ROCK1, ZNF221, BAZ2B, TRIM69, WDR83, SEMA6B, EFCAB11, METTL8, ACO1, IL15, LAMA5, FBLIM1, AVPI1, ZNF713, METAP1, RAPGEF6, CINP, CDC42EP3, RBM7, RICTOR, OSBPL10, TAF8, FBXO45, GRK3, DUOX2, FBXL22, SMIM14, SLC35F5, CCDC144A, VPS9D1, GALNT1, VPS13B, TIMP3, ANKS4B, ZNF793, RPS6, BORCS7, CEP43, PGM2L1, STAP2, CNTNAP1, AKAP5, NUGGC, CCDC122, FAM153A, ZNFX1, KIF18B, TSGA13, ATXN1, SH3D19, HERC6, LPGAT1, MTHFD1, RASGRP3, ZNF616, TRNT1, ZNF527, RUBCN, PTCHD4, XKR4, SEC22A, ECHDC2, DMTF1, CLEC17A, NPFFR1, IGF1, SENP6, EFCAB12, SMC1B, CYP46A1, SBF2, EVA1C, ZNF554, ZNF555, TBC1D32, ARL14EP, ZNF875, CARMIL2, INAVA, RBM34, SRPK2, NUP62, DSC3, ZNF276, MPP4, PRPF8, SPATA31G1, ANKMY1, HMGA2, FMNL1, WDR5B, EMP2, SEZ6, TMEM192, INMT, PYURF, PLAT, DFFB, ZNF669, VPS35, GTPBP1, ZNF431, ZZZ3, CA6, SMTNL1, EXD1, MRPL48, TAOK1, MOCOS, PAQR7, SYTL2, DNAJB13, PI4K2A, GPATCH11, TLR6, TM2D1, RBMX, HOOK3, SHC1, DPF2, GAPDH, C8orf34, SLC30A4, MXRA7, ANAPC16, RPLP0, LZTR1, NAIF1, CENPV, PHACTR4, PSMB4
Column: Data_Sheet_1.xls-Table_S3-Supplementary_Table_3_Summary_of_Spearman_rank_Correlation_Analysis_of_Human_DEGs_and_candicate_marker_viruses
Caption: regulation of cell proliferation (85.7%), gland development (61.2%), and canonical Wnt signaling pathway (42.9%) (**Supplementary Table 5**)  Most relevant biological networks using Analyze Networks (AN) algorithm with default settings  Click here for additional data file

Paper: PMC7153479
